Paper: PMC12270673
Gene lists read by software from the paper's tables and supplementary files (Rummagene). Names were converted to human gene symbols, whatever the organism studied; row order is not kept.

Column: mmc1.pdf-0-Gene
Genes (7): CCL2, CSF1, GAPDH, IER3, IRF1, NFKBIA, NOS2
